Source: Rummagene, which extracts columns of genes from supplementary tables. Genes are given as human symbols even where the study used another organism, and not in the table's order.

Genes (7): CYP2B6, CYP2D6, CYP3A4, CYP2A6, CYP2C9, CYP2C19, CYP1A2
Column: DataSheet1.PDF-0-CYP_subtrype

Paper: PMC11605156
